Source: Rummagene, which extracts columns of genes from supplementary tables. Genes are given as human symbols even where the study used another organism, and not in the table's order.

Genes (24): ACADVL ANXA5 ASNS BST1 C3 CAMK2G CHPF2 COL5A2 EEA1 EIF3L F5 FDPS GCN1 HSPH1 ILK KRT18 MCM3 NSDHL PLS3 PSMD1 SLC2A13 SPP2 UFM1 UNC45A
Column: v1.xml-Table_2-Log_Normalized_Intensities

Paper: PMC11702842
